Paper: PMC7284206
Gene lists read by software from the paper's tables and supplementary files (Rummagene). Names were converted to human gene symbols, whatever the organism studied; row order is not kept.

Column: ADVS-7-2000111.nxml--Channel
Caption: The screening results from the three methods are summarized in Table **1**  The screening results from three different methodsTRPA1TRPV1TRPV2TRPV3TRPV4
Genes (5): TRPA1 TRPV1 TRPV2 TRPV3 TRPV4
